Paper: PMC6084361
Gene lists read by software from the paper's tables and supplementary files (Rummagene). Names were converted to human gene symbols, whatever the organism studied; row order is not kept.

Column: PMIC-17-1700101-s001.docx-0-Gene_Name
Caption: Supplementary material  Click here for additional data file
Genes (228): IFIH1 CNN2 CLIP2 EDC4 SS18 EHD1 FBL TSLIG3C IGBP1 GSTO1 LRCH4 EIF5B DDX18 CKAP4 GATD1 TCERG1 SQSTM1 NCF4 PRKAR1A PFKFB3 MYCBP2 BLOC1S4 NFKBIZ SLC25A5 SF3B1 TBC1D10B IFIT1 G3BP2 ARCN1 GALNS ICAM1 CTSK FRMD8 PPP1R12A TNPO1 PDLIM5 TMSB10 SAMD9 YBX1 SNU13 VCAM1 RFX1 SND1 TRRAP FUCA2 ACSS1 SRP72 C1QA H1-3 MARCKS CNBP UBTF RNF213 EIF4G2 MX2 SAP18 GPNMB ANKLE2 BSDC1 TCF20 SOD2 IFITM1 STX4 APEX1 MYBBP1A RBM47 FUCA1 LARP4 NOP10 CTSA UBE2L6 H3C6 STRAP MOV10 S100A9 CLUH IFI44L FKBP8 OAS1 EPS15L1 STAT6 SAR1A SEC31A STX11 NMI LRP1 EIF2AK2 PTPN6 STAT2 GBP1 CACYBP TRAPPC2L CD14 PRKACA CCDC9 RAP2A SYAP1 SRP19 THYN1 LAMTOR2 STAT1 BANF1 XAB2 GOLM1 PLD4 SERPINB10 ITSN2 STAB1 LMNA CD72 LAMTOR3 SYNE3 WIPF1 COL14A1 GATAD2B ARFGEF1 RAB1A MACF1 FAM120A IL1B LMNB1 INPP5F IFITM3 ADD3 MTDH RGCC USP15 ZNFX1 PRPF3 DHFR TARS1 MAP4K4 GTF2I H2BC18 WDR18 LAMTOR1 GSK3B DMXL2 DUS2 G3BP1 RRBP1 SF3B2 PRRC2C EIF2A CDK7 GAB2 ACSL5 NUTF2 PNPO FKBP2 ADPRS ZEB2 EML4 BTK OSBPL11 ATP5F1B COLEC12 UCHL3 CTSS CTSD RBM17 MRAS CSF1R CGAS PARP12 AGFG1 TMSB4X S100A8 CORO1B PRPF8 H2AC19 SAFB2 RIGI SPN MITF C9orf72 UBQLN4 SLAIN2 PSMG2 KRT18 SRP68 FAM111A NONO SON GCC1 HEXB SNRPG MAN2B1 AIFM2 AK2 GRN H1-5 PABPC1 ALDH7A1 ARFGEF2 H1-10 SDS IKBKG ZBP1 COMMD1 EDC3 SRP9 MAPRE1 CMAS HEATR5B DNM2 ZFR IFI44 IFIT3 NIN MRC1 NOTCH2 SYNJ1 DEF6 MAP7D1 SP100 PDHB TJP2 CHD2 ISG20 PSAP CRYZL1 GUSB PRRC1 RANGAP1 HADHB RAB9A SP140

Column: PMIC-17-1700101-s001.docx-0-Gene_Name_1
Caption: Supplementary material  Click here for additional data file
Genes (321): SMS SLC25A5 GATAD2B LMNA NONO H1-10 STX11 PRPF3 ATP6V0A1 IFITM1 SF3B1 PSPC1 ABCB6 VBP1 OAS1 GLB1 PLD3 RAB2A CNBP SH3KBP1 CD14 FIS1 CSNK1D LAMTOR2 SCARB2 LRP1 SERPINB8 POLDIP3 SGPP1 TMSB4X MCM6 OGFRL1 SCPEP1 IL1B CCT5 SEC31A IFIT2 TARS1 NIN FMNL2 CORO1A ADPRS EDC4 PRKAR1A EHD1 GOSR2 DDX59 RFX1 RIGI FBL GLRX3 RPLP1 MRC1 CORO1B RNF213 H2AC19 USP33 YIF1B RAB5C SCIMP ARFGEF1 SPECC1L MARCKS RRBP1 NMI DHFR ELAVL1 CPNE1 EIF2AK2 GATAD2A IFI44 MIOS FKBP2 DDX18 SCP2 FCHO2 SP140 C5AR1 DUS2 CLUH IFIT3 UBR4 RIC1 HDAC2 ATP5PB STAT1 FUNDC1 MTDH MYBBP1A FAM32A SEC13 IARS1 MLLT1 WDR18 KLC4 PDLIM5 RB1CC1 PSMC5 TNPO1 COPS4 ATXN2L TRAPPC2L RANBP2 SNRNP70 SDS BAG2 IFI44L CLIC4 SMG8 RAB1A SART3 ACSL5 MPLKIP ADAR STAB1 ITSN2 TMA7 AGFG1 SQSTM1 WDR12 RBM14 TBC1D2 FUCA1 LCP2 YBX1 MYCBP2 PIP4K2B AP1B1 G3BP1 RPL22L1 TOP2B IFITM3 FAM177A1 ADK NAA50 MITF CSTF2T SRP72 CTSK KRT18 TCF20 MAN2A1 CTSA CD68 UMPS IFIT1 RBMX ICAM1 CALU RSL1D1 DEF6 PFKFB3 SLAIN2 MACF1 PUM2 TMPO PRRC2C CCDC9 ZNFX1 ACTL6A UEVLD GPNMB ANKLE2 CHST11 RTN4 CREB1 RGCC CMAS RBM15 LAMTOR1 CSRP1 SAR1B H2BC18 FCER1G UBTF NAP1L4 FAM111A DENR TCERG1 LMNB1 SAMD9 PLD4 IFIH1 FYB1 DNAJB14 KYAT3 AP5Z1 TPM3 VIRMA GUSB GAA CSTF2 KHDRBS1 UBE2L3 HEXB MITD1 PRKACA IFITM2 TUT7 BORCS8 ARF1 VCAM1 DHX9 CTSB AK2 XPC PRRC1 PABPC1 ANGEL2 THOP1 PSAP TJP2 BORCS7 CCDC61 SNTB1 MCMBP SON TMSB10 ZEB2 RNASEL CKAP4 OGA H3C6 RBM17 SNU13 DEK NHP2 UBE2L6 TFCP2 DPP9 EML4 FXR1 PARP12 NUDCD2 G3BP2 MAN2B1 SAFB KHDC4 SS18 ZC3H7A CHCHD2 MOV10 DPP7 HNRNPU NUTF2 FKBP8 SYAP1 ATG13 BECN1 PRKCSH PLBD2 LAMP1 RAVER1 GTF2A2 COMMD8 CD72 TSLIG3C STAT2 SAR1A PAFAH1B2 GATD1 SYNE3 ME2 C9orf72 ILF3 ZNF132 CGAS WIPF1 ELF1 CTSD FUCA2 GBP1 SND1 ASAH1 DOCK2 CNN2 SEC24B BUB3 MCM9 ZFR TRRAP CAPRIN1 PARP3 PDCD5 MARK2 IDH2 U2AF1L4 COMMD1 C1QA EIF5B CFAP20 IK LARP4 DDX3Y RAB11B PPWD1 PXK EIF4H CSF1R HNRNPM UCHL3 GRN SH3GL1 ZNF207 BSDC1 ADD3 H1-3 CTSS SRP9 APEX1 TOR4A TRIM56 UBQLN4 NUP98 PQBP1 PPP1R12A SPTBN1 SRP68 MX2 BANF1 STX12
